Paper: PMC5380712
Source: Rummagene, which extracts columns of genes from supplementary tables. Genes are given as human symbols even where the study used another organism, and not in the table's order.

Column: 12015_2016_Article_9713.nxml--Unnamed_1
Caption: Differential expression analysis reveals that of the 6**5**  List of proteins over-expressed in CF2 (FC CF2 > 1.5)IL1 F6Activin BbetaCateninTNFRSF12GPNMBIL1 R3CXCL16Leptin (OB)CCR1IFNalpha / beta R1LRP6DANCENeuroD1CCR2ApoE3IL15 R alphaBMP2TNFSF8ICAM2IL17CFGF9GLO1PDX1
Genes (21): IL17RA, IGFBP7, C9, SERPINE1, CSF1, FGFBP1, TFPI, OSM, VEGFC, CNDP1, APC, CXCR2, CXCR3, TOPORS, AR, SPINK1, POMC, NTRK2, CCR5, CCN2, ALCAM

Column: 12015_2016_Article_9713.nxml--Unnamed_2
Genes (20): IGFBP1, NCAM1, CD14, IGF1, HGF, ICAM5, NTF4, HADHA, TNFRSF1A, ALCAM, IFNL1, CD40, CCR8, APLNR, TNFRSF17, CCR6, IL17RC, KIT, BDNF, CCR5

Column: 12015_2016_Article_9713.nxml--Unnamed_3
Genes (21): HBEGF, VWF, CCL11, ADAMTS10, MMP25, BMP2, TNFSF8, CD80, EGF, CCR6, S100A10, BCAM, TNFRSF11B, FAP, IFNL2, NCAM1, SRMS, HSPE1, S100A6, CCL16, LTB

Column: 12015_2016_Article_9713.nxml--Unnamed_4
Genes (14): TNFSF8, BMP2, ICAM2, CXCL16, CCR1, TNFRSF25, PDX1, GPNMB, FGF9, CCR2, FBLN5, IL17C, LRP6, GLO1

Column: 12015_2016_9713_MOESM3_ESM.xlsx-Planilha1-Supplementary_Table_3_Raw_data_of_protein_array_profile_on_EVs_from_CF_fractions_Fold_change_was_measured_using_EVs_from_CF2_fraction_as_reference
Caption: analysis of 1000 proteins was then conducted. Raw data was reported as supplementary information (S**3**)  (XLSX 162 kb)
Genes (890): BMP3, SERPIND1, TGFBR2, ANXA7, TNFSF8, PI3, BACE1, F13B, SLAMF8, CD44, CXCR6, CXCL14, CCL3, HSPA9, INHBC, PI16, MMP16, ITGB3, IL23R, C8B, ANGPTL7, GDF5, FGFR2, CCR7, PARK7, ITK, FGF20, LTK, CD59, MATK, HSPA8, TNFSF13B, BIK, CRLF2, GPR39, IL19, FZD5, PIK3R2, SCARB1, TNFSF14, FLT4, CD46, APOE, ANG, IGF1R, ENG, SFRP1, CD55, SHBG, C3, FEN1, ALK, CALCA, CD79A, NUCB2, CD27, IFNL2, BMP4, IL13, SSTR5, GZMA, TNFSF4, BMP2, CUTA, ADAMTS13, FLT3LG, CCR3, APOA1, GH1, TLR2, LTA, IL18RAP, CCR9, S100A4, LGALS3, CCL24, DCN, PHB1, CXCL6, ACVR2B, CDH13, S100A8, TRADD, MT-CO2, ASPH, SFRP4, NTF4, PDGFC, BIRC5, ENO2, IGF2BP1, CSF1, EGF, RET, HSPE1, LZTS1, CXCR3, CDKN1A, ERBB2, ALCAM, PGF, TNK1, EPHA5, NET1, APOC2, PYY, ATRN, TNFRSF4, CSTB, CTSL, FGF19, IL2RA, ANGPTL2, GDF10, MST1, IGFBP5, ADAMTS5, TNFSF11, SMARCE1, SIGLEC5, CD74, IGFBP7, CYCS, MC2R, APOA2, CFHR2, CNDP1, VEGFD, CXCL2, CXCL10, A2M, FOXP3, HOXA10, CCL4, TFPI, TYMP, ALB, IL17RC, SIGIRR, SLPI, KLK7, S100A12, PPY, GPRASP1, BTC, KLK2, UMOD, KLF4, GRN, NTN4, GHRL, UBB, ICAM1, BMP6, CCL16, PECAM1, NOTCH1, NAIP, GDF11, IL7R, AMBP, CD14, GFRA2, TMPO, EPOR, CD40LG, IL20RB, SERPINA6, XIAP, SCG3, TNFRSF9, TMEFF2, AFM, CNTFR, INS, TNFRSF13C, MMP11, PRRG4, SPP1, CCL8, IL20RA, CCND1, LRG1, CNTN2, DAND5, PSEN1, MMP1, CD36, RIOX2, IL21, CFD, CSF3, ICAM5, TGFB2, IGF2R, SSTR2, PDGFRB, AGER, IFNL1, GFRA1, TF, FADD, AXL, CXCL11, KLK8, AIMP1, ACE2, TLR4, PRDX6, SERPINA9, CD47, MMP7, IL10RB, CLEC3B, ANGPT2, SMAD5, EPHA8, S100A10, ADAMTSL2, TMPRSS5, CTSB, WIF1, PSPN, DDR2, SCGB2A2, ITM2B, THPO, CEACAM1, SERPINA4, DCBLD2, RECK, SOX17, IFNG, GPX1, SERPING1, LCN1, FCN3, FAS, TXK, ENPP2, BMP7, TREM1, NRG3, LDLR, CDH5, KREMEN1, IFNGR1, WFDC2, LIF, FAM3B, HSPD1, GDF1, KNG1, ADAMTS17, CCN4, TAF4, BPIFA1, APCS, IL25, CTNNB1, SELP, FGF2, TGFB3, AGRP, NPTXR, IL17RB, CCL25, NEUROD1, IL22RA1, RYK, GDF2, NRP2, SNCG, MMP8, IL17RA, FGFR1, NRCAM, FGF6, IGF1, TNF, SEMA3A, CRIPTO, IFI27, CXCL12, LHB, C7, MMP15, VEGFC, CARTPT, KLK14, CCR6, EDN1, IL2, VGF, MBL2, IL1RAP, CRIM1, SLC2A1, RELT, CCL1, TNFRSF14, CCL13, FZD7, PIM2, TFRC, FSTL1, ANGPTL4, LECT2, LRP6, SLC2A5, TNFRSF10A, PGLYRP1, FGF11, PYGB, ADAM9, TIMP3, POMC, TPM1, ACP3, CRP, GADD45A, CHI3L1, TNFRSF21, FST, PDCD1, PGR, LAYN, MMP25, PAK5, CCL27, FRZB, NTN1, AGT, TRPC6, BMPR2, CTLA4, DLL1, IL1A, IL5RA, BMPR1B, IL9, C9, CXCR5, IFNB1, FABP4, IL11, SLC12A6, HMOX1, SERPINA3, HSD11B1, APOB, EDA2R, TNFRSF19, TEC, CXCR4, EPHA2, ZAP70, DIABLO, KLK10, PDX1, LBP, PTK2, CPN2, IL20, ANPEP, TNFRSF11A, S100B, IGFBP2, TSLP, CASP3, MUC1, C5, IL24, IL17C, BTK, C2, GAS1, HLA-B, NID1, IL17D, ITGAL, ACE, SLC2A2, SDC1, FGF5, CCR5, XCL1, LUM, ALPP, BAX, FETUB, FSTL3, CTSS, SPINK1, GPC5, IL1B, CXCL16, IRF6, THBS2, COL18A1, FGF17, IL4, ADAMTS15, GHR, POU5F1, LEP, LYVE1, GDNF, CCL19, ITGA5, MMP14, PDGFRA, MMP10, TFF1, SAA1, GDF15, HTRA2, MMP12, NAMPT, CDH1, KLK6, HGF, NPTX1, PRSS1, CD40, CCK, A1BG, ESM1, CFC1, IL23A, DMP1, FGF12, FGF18, IL1RAPL2, IL36RN, IL27RA, RIDA, BDNF, FAP, TNFRSF11B, IL10RA, MDK, RETNLB, KRT18, SPINT2, HAVCR1, HBEGF, ADAMTS4, HPX, TG, KRAS, PROS1, SART1, KRT8, IL5, FGF16, IL22RA2, VEGFA, GREM1, IL21R, NTNG2, SMAD9, CXCL5, FABP1, AHSG, IAPP, SPARC, THBD, APOH, NPY, HRG, ROS1, EPHB2, HAMP, FGFR3, GRP, CHRDL1, AFP, F2, EPHB3, ADAMTS1, FASLG, LTF, IL17RD, CALB1, IL6R, EPHA6, CCR1, FCER2, CEACAM5, CA9, MIF, AR, FBLN5, CSK, MICB, TGFB1, NRG2, HADHA, FTH1, IL31, CDH3, IDE, APOA4, FGF9, CD24, MTDH, DPP4, FGFRL1, APLNR, SPINT1, PF4, GPRASP2, IL26, SRMS, CRISP2, TYRO3, TP53, SPARCL1, CXCR1, NRG1, VTN, VDR, GDF9, CHRDL2, EPHA1, ANGPTL3, EPHA7, CCL28, IL17B, NAP1L4, APOC1, CKM, RBP4, SERPINA12, FGF23, FGFBP1, IL6, DBP, IL17F, BMPR1A, TEK, CTSD, APP, VASN, EPCAM, GMNN, VWF, TNFRSF1B, AVP, OSM, CMA1, TIMP1, LEPR, CXCL8, THY1, CCL5, IL13RA1, FGA, INSRR, THBS4, HP, TIE1, LIFR, KCTD10, CCR4, GATA3, RETN, CER1, MMP19, CD6, MMP24, TIMP4, CXCL1, TNFRSF10D, BIRC7, CCL2, NES, ADGRB1, NPPB, HSPB1, SART3, EPO, APC, NELL2, IL22, NGFR, TRPC1, OLR1, MTUS1, MUSK, TLR1, FGF4, ITGAM, HSPA1A, GAST, MB, IL2RB, BMP5, CSTA, SLC2A3, VEGFB, IGFBP3, MERTK, ITLN1, SYK, LYN, LGMN, NTRK2, AZGP1, S100A6, DLK1, HSPA5, ROR2, ANGPTL1, APOM, INSL3, FN1, FRK, CGA, PTN, ARTN, CSH1, LTBR, IL3RA, TNFAIP6, LALBA, TGFBI, CLU, PON2, FER, ERBB3, FOXO1, CCL7, PPP2R5C, BMP15, B2M, MUC16, GFRA4, TNFRSF13B, ACVR2A, KLK5, ADAMTS19, PDGFD, ADAMTS18, PSEN2, ROR1, HIF1AN, IL3, TOPORS, PTH, APOC3, IL33, BGN, SERTAD2, IL18R1, GPI, NGF, WT1, TNFRSF10B, CFH, CCL11, LGALS1, BNIP2, ERBB4, ROCK1, TNNI3, PTPRC, NRTN, SERPINA5, ROBO4, TK1, TRIM71, TNNT2, CLDN4, MMP2, LAG3, TNK2, TNFRSF17, PTGDR2, TMEFF1, CCL18, MFGE8, BMX, NME1, INSR, ANGPT4, RARRES2, PTPRD, PRSS27, PKM, IGFBP6, GAL, GATA4, DKKL1, ESAM, ICAM2, CCL26, SELE, SERPINE1, ABL1, SMAD1, CLSTN1, ALDOB, TNFSF13, TNFSF18, SLC7A1, IL27, TNNC2, GPC3, CSF3R, TXNIP, IL7, PCSK1N, NCAM1, CHGA, CCL17, EDNRA, FZD4, TNFSF15, TGFA, F13A1, ALDOA, CLDN3, SERPINA1, KDR, NF1, IL13RA2, IGFBP1, CD244, CMKLR1, ADAM17, KLK11, CCR2, TNFRSF8, PAPPA, IL34, BCAM, PLAUR, TGFBR1, DEFA1, FLT1, MSLN, NRN1, DES, THBS1, PRSS8, IL16, ADAMTS10, EPHB1, SMAD7, SMAD4, APEX1, SELL, TRPM7, FGF21, IL12RB1, FABP3, MMP9, SELENOP, GFRA3, PLG, IL4R, DBI, DEFB1, CLC, KIF3B, FYN, MET, IL1RAPL1, CCL21, LRP1, DKK1, FABP2, SOST, ADIPOQ, TYK2, KRT19, BMP8B, TNFRSF10C, CCL20, TFF3, TNFRSF25, SDC3, FZD6, IL12RB2, NTF3, FOLR1, FUNDC2, MMP3, GPNMB, IL17A, TNFRSF6B, IL10, FZD1, ADAM11, MSTN, CD200, ICAM3, CCN2, CX3CL1, ACVR1, VPS4B, CP, CD38, PON1, OSTN, CALB2, LCN2, PTHLH, CREBBP, EXTL2, KITLG, LGALS3BP, EPHA3, IBSP, EPHB6, CD80, ACVR1B, FGF8, FZD3, IL15, SIGLEC9, PRL, CALR, GPX3, FGFR4, HCK, PPARG, KIT, LTB, SOX2, FGL1, GDF3, GRB2, INHBA, PTK2B, INHBB, APLN, CRTAM, LCK, KREMEN2, AIRE, GLO1, GCG, CSF2, CNTN1, TIMP2, GSN, CCR8, ALDOC, MFRP, MMP13, TNFSF12, NANOG, PODXL, GSR, TLR3, ANGPT1, CXCL13, CSF2RA, SERPINI1, TNFRSF1A, EDAR, DKK3, APOD, MMP20, IGFBP4, EREG, EPHA4, IL31RA, OTOR, IL18, SERPINB5, DNAJB1, FGF13, ZGLP1, PARN, DLL4, FOXN3, FGF7, DKK4, IGF2, EPHB4, CASP8, FURIN, CD163, JAML, CXCR2, ROCK2
